Source: Rummagene, which extracts columns of genes from supplementary tables. Genes are given as human symbols even where the study used another organism, and not in the table's order.

Genes (13): PTEN, PHIP, LBP, PIK3CA, ABL2, PHF2, ABCC3, ST8SIA4, RIPK4, TP53, PTPRM, IDH1, CYP2C19
Column: v1.xml-Table_1-Hugo_Gene_Symbol

Paper: PMC2763410
